Paper: PMC9951594
Source: Rummagene, which extracts columns of genes from supplementary tables. Genes are given as human symbols even where the study used another organism, and not in the table's order.

Column: NIHMS1872128-supplement-Table_S4.xlsx-S4A-Unnamed_11
Caption: gene set variation analysis (GSVA) with in-house-generated gene sets, compiled from the GSEA database (**Tables S4A**)
Genes (103): CDH11 MMP10 COL15A1 NOVA2 CLRN3 TNFAIP6 BMP2 SLC2A5 ADAMTS7 PLEK2 MYO7B IGFBP3 TNFRSF11B GAB1 ALOX5AP CGB7 IGFBP5 PDE4C HSPB1 LEFTY2 CCDC80 SERPINE1 GDF6 PIK3AP1 CDH4 ADAMTS15 MMP1 ADAM12 IGF2 TGFBI IGFL1 ITGA11 SEMA7A JUNB RBP1 IQSEC3 TAGLN WNT7A CDH2 PKIA ITGB6 MAOB CAMK1G JUN CLDN14 MAF CGB5 PMEPA1 LPAR5 JAG1 IGFBP7 ADAMTS8 SOX18 MMP2 INS-IGF2 NID1 HS3ST3A1 ID1 FOSB NGF INHBA IL11 ODAPH CNN1 PIK3IP1 SNAI1 ADAM19 COL5A1 TIMP3 HS3ST6 ISM2 HPCAL4 ABCG4 NOX4 SPOCK1 CLTCL1 SNAI2 SLCO2A1 IGF1 PABPC4L LAMC2 IGFL2 FOXS1 GPR87 LTBP2 SPARC ANGPTL2 DOCK2 KRT7 CRLF1 LHB ANKRD1 GREM1 WNT9A NKAIN4 TSPAN2 SERPINE2 FAM43A COL1A1 EFNA2 ACKR3 CGB8 SLN

Column: NIHMS1872128-supplement-Table_S4.xlsx-S4A-Unnamed_13
Caption: gene set variation analysis (GSVA) with in-house-generated gene sets, compiled from the GSEA database (**Tables S4A**)
Genes (60): COL3A1 SDC4 SDC3 LAMC2 COL4A6 SDC2 COL2A1 BGN COL4A2 MATN4 BCAN DAG1 NCAM1 TNR COL6A6 COL4A1 COL6A5 LAMA5 TNXB COL6A3 COL6A2 VTN COL5A1 NCAN COL1A1 MATN1 COMP HSPG2 LAMA4 FN1 COL4A5 TNC LAMC1 HAPLN1 VCAN COL5A2 LAMA2 LAMA1 SDC1 LAMC3 COL5A3 LAMB1 COL4A3 FMOD LUM TNN COL9A2 COL4A4 SPARC COL6A1 LAMB2 COL9A3 COL9A1 LAMB3 DCN MATN3 LAMA3 AGRN ACAN COL1A2

Column: NIHMS1872128-supplement-Table_S4.xlsx-S4A-Unnamed_15
Caption: gene set variation analysis (GSVA) with in-house-generated gene sets, compiled from the GSEA database (**Tables S4A**)
Genes (205): PLOD2 CST6 ADAMTS14 CST1 ADAMTS18 MMP7 HYAL3 ITIH5 PLOD1 HPSE2 CTSL LOXL2 HMSD CTSO TLL1 ADAMTS19 C17orf58 HTRA4 SERPINH1 KAZALD1 HYAL2 SERPINB2 TGM3 SERPINA5 CST4 CSTA CELA1 TIMP4 HTRA1 CELA2B SERPINA4 CTSS ADAM8 HRG SERPINI2 CTSZ CD109 MMP17 PAMR1 SERPINB7 MMP2 ADAMTS6 CTSD MMP27 ITIH2 SERPINA10 KNG1 CPN2 TIMP2 SERPINE1 ADAMTS9 ADAM10 CTSV ADAM22 CTSA SERPINB6 SERPINB8 SULF1 MMP15 CTSG MMP9 MMP16 PLAU ADAM2 CST3 CELA2A CPAMD8 CST9L ADAM33 SERPINA7 MMP24 NGLY1 TGM2 SERPINB3 CTSH SPAM1 CTSW SERPINA11 MMP21 P3H3 ADAMTS12 ADAM15 ITIH4 ADAMTS5 ADAM30 ADAMTSL3 SERPINF1 SERPINA12 PRSS1 ADAMTSL4 P4HA3 PRSS2 ADAM23 CST8 ADAMTS8 PLAT LOXL4 MMP1 PLG MMP8 PZP CST7 CTSB ADAMTS2 SERPINB12 CTSC ADAMTS16 MMP13 SERPINE2 PRSS3 TLL2 SERPINA3 SERPINB13 HABP2 PRSS12 ADAM17 TIMP1 P3H2 SERPINB5 ADAM12 P4HTM SERPINB1 CST9 TGM5 ITIH6 CELA3A SERPINB9 ASTL CST2 ADAMTS17 LOX SERPINB4 SERPINC1 SERPINB11 HPSE MMP12 P3H1 CTSK TIMP3 CST11 ADAM32 ADAM11 PLOD3 ADAMTS4 SERPINI1 ADAMTSL1 SERPINF2 LOXL3 ADAMTSL5 CTSF CST5 SERPINA9 ITIH3 P4HA1 ITIH1 HYAL1 ADAM7 MMP28 MMP25 MMP10 HTRA3 ADAMTS15 ADAMTS20 MMP19 ADAM19 MMP14 MMP20 SERPINB10 TMPRSS15 ADAM9 ADAM29 SULF2 ADAMTSL2 ADAMDEC1 SERPINA1 TGM6 ADAM18 ADAMTS10 ADAM21 TGM1 CSTB MMP11 HYAL4 ADAM20 CTSE ADAMTS13 CELA3B SERPIND1 SERPINA6 SERPINA2 ADAMTS1 MMP26 SERPINE3 ADAM28 SERPING1 LOXL1 TGM7 P4HA2 MMP3 MMP23B ADAMTS7 TGM4 KY CSTL1 ADAMTS3

Column: NIHMS1872128-supplement-Table_S6.xlsx-S6A-Unnamed_1
Caption: expression were strongly increased in P17 OIR Müller glia cells (Figures 8A and S8B-S8E; **Table S6A**)
Genes (45): TM4SF1 LY6E LY6S IGFBP7 ADGRL4 SELENOP RPS19 ESAM PECAM1 TPM3 SLC2A1 CD34 EGFL7 BSG B2M PLTP ACTB ENG TMSB10 TMSB4X TPM4 PTPRB CD93 SERPINH1 MYL12A VIM COL4A2 ITM2A CRIP2 SPARC SLC7A5 IFITM3 CLDN5 ID3 FLT1 SERINC3 TSC22D1 ADGRF5 COL4A1 RAMP2 SPARCL1 GNG11 ATOX1 FN1 RPS5

Column: NIHMS1872128-supplement-Table_S6.xlsx-S6A-Unnamed_10
Caption: expression were strongly increased in P17 OIR Müller glia cells (Figures 8A and S8B-S8E; **Table S6A**)
Genes (48): CRIP1 CXCL12 GFAP CP NPC2 LAPTM4A RGS5 CD9 CNMD ALDOC SLC1A3 CNN3 FXYD1 TIMP3 ID2 SPARC PRDX6 CTSL IGFBP2 CST3 PDGFRA FXYD6 CD81 JUN ITM2B IGF2 VIM CCN1 PTN NTRK2 DBI B2M CCN2 SCD5 APOE S100B IGFBP5 PDPN DKK3 CNTNAP2 ID3 MLC1 GPM6B CTSD CLU GLUL TSC22D4 ATP1A2

Column: NIHMS1872128-supplement-Table_S6.xlsx-S6A-Unnamed_19
Caption: expression were strongly increased in P17 OIR Müller glia cells (Figures 8A and S8B-S8E; **Table S6A**)
Genes (48): TIMP3 CTSL GPR37 CD63 ID3 TSC22D4 ENO1 FXYD6 CRYM CP DKK3 DAPL1 DBI ACSL3 FOS ZFP36L1 ACTB EGR1 FXYD1 JUNB JUN CRYAB GLUL ZFP36 RLBP1 SAT1 SPC25 MFGE8 BTG2 VIM CCN1 GPM6B NR1I4 APOE CLU BSG NDRG2 CD9 SPARC VEGFA PTN PRDX6 COL9A1 AQP4 PDPN SLC1A3 CD81 FOSB

Column: NIHMS1872128-supplement-Table_S6.xlsx-S6A-Unnamed_28
Caption: expression were strongly increased in P17 OIR Müller glia cells (Figures 8A and S8B-S8E; **Table S6A**)
Genes (48): FSTL1 GNG11 HIGD1B TAGLN2 MYL12A ASPN ATP1A2 ITGB1 TMSB4X ACTA2 LRRC58 CD81 TPM4 LGALS1 GJA4 KCNJ8 RGS4 PDGFRB SERPINE2 ITGA1 CALD1 SPARC MFGE8 CRIP1 IFITM3 SPARCL1 TM4SF1 LAPTM4A ANXA5 IFITM2 COL4A2 ARHGDIB VTN S100A11 COL4A1 PFN1 MGP ANXA2 ACTB COXFA4L2 MYL9 ID3 SERPINH1 IGFBP7 TPM1 TPM2 CD63 RGS5

Column: NIHMS1872128-supplement-Table_S6.xlsx-S6A-Unnamed_37
Caption: expression were strongly increased in P17 OIR Müller glia cells (Figures 8A and S8B-S8E; **Table S6A**)
Genes (45): GNG13 ISL1 SNAP25 PTPRD APLP2 NAP1L5 CADPS VDAC1 NME1 NEUROD4 MGARP SNCB LRTM1 CABP5 OTX2 RGS11 SCG2 PCBP3 TMSB10 GNAO1 HMGN3 MAP4 CALM1 LIN7A TTYH1 SEBOX CACNA2D3 VSX2 B3GALT2 CHGB GPR179 PCP2 GRM6 GNB3 PROX1 QPCT ADAM12 PCP4 TRPM1 ATP2B1 IFT20 NRXN3 KCNMA1 NREP CPLX3

Column: NIHMS1872128-supplement-Table_S6.xlsx-S6A-Unnamed_46
Caption: expression were strongly increased in P17 OIR Müller glia cells (Figures 8A and S8B-S8E; **Table S6A**)
Genes (45): RTN1 SNRPN SPOCK3 TAGLN3 HSP90AB1 ZWINT TFAP2B BEX2 ELAVL3 SPARCL1 TSPYL4 GPM6A LDHB SYT1 CELF4 PNMA8B ATP1B1 GRIA2 ATP6V1G2 NAP1L5 SYNPR NSG2 TTC3 LAMP5 GNG3 CAMKV NDRG4 SLC32A1 SNCB KIF5C NRSN1 PAX6 STMN3 SLC6A1 CALM2 TUBB2A GAD1 DNM3 NRXN2 SYT11 SV2A TKT GAD2 GNAS SLC6A9

Column: NIHMS1872128-supplement-Table_S6.xlsx-S6A-Unnamed_55
Caption: expression were strongly increased in P17 OIR Müller glia cells (Figures 8A and S8B-S8E; **Table S6A**)
Genes (45): TMA7 CNGB3 DIXDC1 PDC GUCA1A GNB3 GNGT2 TMSB10 RCVRN LAPTM4B TULP1 CDK2AP2 RTBDN SLC25A5 PDE6C PLEKHB1 PGC GNAT2 KCNE2 GUK1 HSPB6 RGS9 MFGE8 ANKRD33 GNGT1 DGKD MPP4 SAG OSGEP AIPL1 SLC1A2 CRX MAT2A PRPH2 CDHR1 OPN1MW RS1 RBP3 ARR3 RPGRIP1 SCG3 PDE6G GCKR OPN1SW PDE6H

Column: NIHMS1872128-supplement-Table_S6.xlsx-S6A-Unnamed_64
Caption: expression were strongly increased in P17 OIR Müller glia cells (Figures 8A and S8B-S8E; **Table S6A**)
Genes (46): PDE6A RCVRN RPGRIP1 CNGB1 MAP1B PROM1 VTN PDC GUCA1B PDE6G RTBDN CPLX4 SLC24A1 NEUROD1 RDH12 PDE6B RP1 REEP6 NRL SAMD11 CNGA1 YBX3 TULP1 GRK1 TMA7 NXNL1 PRPH2 RHO CST3 HMGN1 TLCD3B GNGT1 GNAT1 UNC119 RBP3 AIPL1 RS1 MPP4 FAM161A AGPAT3 KCNB1 NR2E3 GNB1 PEX5L ROM1 SAG

Column: NIHMS1872128-supplement-Table_S6.xlsx-S6A-Unnamed_73
Caption: expression were strongly increased in P17 OIR Müller glia cells (Figures 8A and S8B-S8E; **Table S6A**)
Genes (44): CDC42EP4 PPP1R1A MAGED1 NEBL LIMA1 TMEM132A PACSIN1 ATP1B1 SLC4A3 MYO6 TKT NEFL MSI2 LHX1 SMARCA4 VIM CHGB LRRC4 UTRN TAGLN3 TPM3 COL27A1 CALB1 UCHL1 NDRG4 TUBB2A LSAMP GALNT18 TFAP2B ANK2 AKAP12 RTN1 GNAS F2R WNK4 PCBD1 NDRG1 ADGRB1 STMN2 GNG2 BEX2 SNAP25 CD47 SGK1

Column: NIHMS1872128-supplement-Table_S6.xlsx-S6A-Unnamed_82
Caption: expression were strongly increased in P17 OIR Müller glia cells (Figures 8A and S8B-S8E; **Table S6A**)
Genes (46): RPLP1 SELENOP SPARC LY86 CTSZ CD81 CD52 CX3CR1 CTSL CTSB MPEG1 PSAP LAPTM5 RPS19 P2RY12 RGS10 NPC2 CYBA C1QA ACTB FCER1G CCL3 GRN C1QB CSF1R B2M HEXB CTSS APOE RPS9 C1QC LY6E AIF1 FTH1 ITM2B CTSD TMSB4X TYROBP SELPLG TREM2 CST3 SERINC3 LGMN GPX1 ARPC1B SH3BGRL3

Column: NIHMS1872128-supplement-Table_S6.xlsx-S6A-Unnamed_91
Caption: expression were strongly increased in P17 OIR Müller glia cells (Figures 8A and S8B-S8E; **Table S6A**)
Genes (47): NCDN ENO2 SPARCL1 GAP43 TAGLN3 ACOT7 MAP1B YWHAB KIFAP3 SNRPN TTC3 NELL2 ZWINT FXYD7 APP MAP1A HSP90AB1 RPH3A NDRG4 CALM2 TPPP3 CDK14 NEFL CEND1 RTN1 NRN1 TUBB3 THY1 SLC17A6 VSNL1 TUBA1A CALB2 YWHAH KIF5A NEFM SNCG TUBB2A NSG2 STMN3 UCHL1 GNG3 ATP1B1 RAB6B SNAP25 NAP1L5 RBFOX1 STMN2

Column: NIHMS1872128-supplement-Table_S6.xlsx-S6B-Unnamed_1
Caption: expression were strongly increased in P17 OIR Müller glia cells (Figures 8A and S8B-S8E; **Table S6A**)
Genes (47): IER3IP1 CAPNS1 NOX4 COL4A1 CHST1 LITAF SERPINH1 ESM1 KCNJ2 CALD1 HSPG2 TSPAN6 CXCR4 APLN CAVIN3 ANGPT2 PMEPA1 SH3BP5 MYL9 ADAMTS1 RGCC IGFBP4 LAMB1 ZC3H7A MIF PRSS23 VASP FLNA MYH9 FSCN1 ARHGAP18 ADM CHST2 CLIC4 YWHAH EML1 NR4A1 CD82 PFN1 CCN2 CPE LXN ANXA6 CLTA ITM2C MCAM CDC42EP3
